Gene lists read by software from the paper's tables and supplementary files (Rummagene). Names were converted to human gene symbols, whatever the organism studied; row order is not kept.

Genes (7): NDUFB5 NDUFB3 SDHC SLC25A4 NDUFS7 SLC25A5 COX6C
Column: 12866_2022_Article_2668.nxml--Gene; 12866_2022_Article_2668.nxml--Protein
Caption: expression of SDHC and NDUFS7, but did not significantly affect the mRNA expression of SLC**2**  Expression trends for seven proteins summarized in iTRAQ, PRM, and qRT-PCRSLC25A5SLC25A4NDUFB5NDUFS7COX6CNDUFB3SDHC

Paper: PMC9650841
